Gene lists read by software from the paper's tables and supplementary files (Rummagene). Names were converted to human gene symbols, whatever the organism studied; row order is not kept.

Genes (66): TNFRSF21, MS4A7, OLFM4, FASLG, NKG7, DEFA1, LTF, CYP1B1, OLR1, RFX2, BPI, GNLY, S1PR5, IFNG, SLPI, CEACAM8, CDKN1C, KLRB1, PIM3, OSCAR, CTSG, CCL4L2, CD160, AKR1C3, CLIC3, PTGDS, FGFBP2, MYOF, PTGDR, ZNF438, FBN2, KLRD1, PRF1, MS4A3, CEACAM6, TCN1, HOPX, TAGLN, GZMB, CAMP, FES, CEP78, ADGRG1, HP, AZU1, LYPD2, ITGB1BP1, FAR2, PRSS23, H1-0, MPO, PACSIN1, LRRC26, PI3, SLC2A5, CCL4, FEZ1, ELANE, PLEKHF1, DEFA4, GAS7, DUSP5, SAMD3, AKR1C4, ADGRE1, SH2D1B
Column: 41398_2023_Article_2442.nxml--Gene_symbol
Caption: global transcriptome analysis in peripheral blood identified 65 genes differentially expressed in SCZ and 1**2**  Overview of differentially expressed genes after adjusting for age and sex(A) Differentially expressed genes in SCZ vs HCTop 20 upregulated genes in schizophreniaOLFM4DEFA1ELANECEACAM8DEFA4CEACAM6BPICTSGSLPICAMPPI3TCN1LTFMPOOLR1HPAZU1MS4A3CYP1B1FBN2Top 20 downregulated genes in schizophreniaPTGDSLRRC26CDKN1CCD160FEZ1AKR1C3SH2D1BCLIC3LYPD2TAGLNPTGDRPACSIN1TNFRSF21MS4A7AKR1C4PLEKHF1KLRB1CEP78MYOFDUSP5(B) Differentially expressed genes in BD vs HCTop 20 upregulated genes in bipolar disorderRFX2ADGRE1H1-0OSCARPIM3SLC2A5FAR2GAS7FESZNF438Top 20 downregulated genes in bipolar disorderFGFBP2ADGRG1KLRD1GNLYITGB1BP1HOPXGZMBS1PR5CCL4FASLGPRSS23CCL4L2PRF1IFNGNKG7SAMD3

Genes (159): CKAP4, HLTF, GAS7, TTYH3, NDUFB2, PRF1, FAR2, PRSS23, ZNF438, KLRD1, PDGFD, FEZ1, MVP, CTSG, KLHL5, LRRFIP2, PLEKHF1, C19orf38, MICU1, MRPL54, PKM, PACSIN1, SBK1, VNN2, SIDT2, FBN2, NKIRAS2, NPC1, CYP1B1, ELANE, HOPX, TTC38, FYN, AKR1C4, AZU1, GAPDH, CHCHD2, APOBEC3H, MPO, LTF, ZNF235, STAT4, MAPK3, APOBEC3G, PCID2, ADGRE1, GZMA, CCNY, KIAA0319, SH2D1A, NECAB1, DEFA4, S1PR5, RNASEK, RAB31, NKG7, SLC9A1, SERPINB10, CD8A, AP4B1, RHOC, FGFBP2, SHD, STRN4, DUSP5, CACNA1G, CCL4, FASLG, OLFM4, MAPRE3, BPI, KLRB1, LYAR, PRKCH, METTL6, ELOVL6, TNFRSF21, TOM1, ADA, CYTH4, SMARCD3, NCALD, TCN1, GNLY, TIMM21, LYPD2, ZFYVE21, CX3CR1, MS4A3, CLIC3, NLGN3, LRRC26, ACOT7, PI3, RORA, H1-0, SAMD3, MANBA, CDK7, HSPH1, ADGRG1, SLPI, SLC44A1, PTPN4, OSBPL5, ITGB1BP1, OLR1, TFE3, MMP8, CMKLR1, NCF4, FAIM, OSCAR, PYHIN1, GPHRB, EDEM2, FBXW11, MS4A7, ATP8B4, HP, CAMP, PTGDS, PIM3, MSRB3, DEFA1, IMPDH1, SPN, CEACAM8, CCL4L2, TGFBR3, RFX2, CLDN10, ATM, TBC1D31, MAP6, MYOF, MATK, TAGLN, IL2RB, GZMB, ZYX, CEP78, CDKN1C, HDDC2, IFNG, AKR1C3, HAX1, SLC2A5, CITED4, FES, CEACAM6, STK39, PTRH1, CD160, ERBB2, TOGARAM2, PTGDR, BATF3, SH2D1B
Column: 41398_2023_2442_MOESM7_ESM.xlsx-SCZ_corr_DEGs_panss-Gene; 41398_2023_2442_MOESM7_ESM.xlsx-SCZ_corr_DEGs_panss_general-Gene; 41398_2023_2442_MOESM7_ESM.xlsx-SCZ_corr_DEGs_panss_negative-Gene; 41398_2023_2442_MOESM7_ESM.xlsx-SCZ_corr_DEGs_panss_positive-Gene; 41398_2023_2442_MOESM7_ESM.xlsx-SCZ_corr_DEGs_aoo-Gene; and 22 more
Caption: of age of onset (aoo) and PANSS score (total, positive, negative, and general, Table **S7**)  Symptoms correlation analysis

Genes (5): SIDT2, CLIC3, GZMB, PTGDS, TOGARAM2
Column: 41398_2023_2442_MOESM1_ESM.docx-0-Gene
Caption: details of the microarray data processing are given in supplementary methods and results, Fig. **S1**  Supplementary methods and results

Paper: PMC10163263
